Source: Rummagene, which extracts columns of genes from supplementary tables. Genes are given as human symbols even where the study used another organism, and not in the table's order.

Genes (5): CD4 IL17A IL2 IL4 IL5
Column: IMM-165-428-s002.docx-2-Target
Caption: FCM buffer and stained for FACS sorting. Total CD4+ T cells were stained (Table **S1**)  Table S1‐S3  Click here for additional data file

Paper: PMC9426625
